Paper: PMC7417663
Gene lists read by software from the paper's tables and supplementary files (Rummagene). Names were converted to human gene symbols, whatever the organism studied; row order is not kept.

Column: Table_3.XLSX-Table_S3-Unnamed_6
Caption: (eQTL) for TMPRSS2, we used the data from the Genotype Tissue Expression (GTEx) database (**Table S3**)  Click here for additional data file
Genes (5): TMPRSS2, C2CD2, DSCAM, MX1, MX2
